Source: Rummagene, which extracts columns of genes from supplementary tables. Genes are given as human symbols even where the study used another organism, and not in the table's order.

Genes (893): LAMB2, GRAMD2B, HSPG2, PDLIM5, STX5, ADGRA2, ADAMTS9, PMP22, SPRY4, RFTN2, CNTLN, UGGT2, GBE1, CREB3L2, PRKN, PCCA, TACC1, NCOA7, ACTN1, RBPMS, CACNA2D1, ANO6, SIL1, ZNF420, ARHGEF40, OSBPL10, JMJD1C, UCK2, GBP1, NT5DC3, TRIM22, PCOLCE, ABCA10, APOLD1, FLNA, BBS9, TOM1L1, CTHRC1, KDM5B, KIF13A, TANC1, SDK1, FHL1, ARFGAP3, SLC25A37, PLAGL1, ZFPM2, CSAD, DGKH, COPA, ATP8B1, RBMS2, LDB2, SIK2, PMM2, SPATA6, FBLIM1, KIAA1755, GAS7, NCOR2, OSMR, BMPR2, BAZ2B, RASGRF2, TBX15, ANXA5, CADPS2, IGFBP5, LPAR1, EPAS1, INTS6, THSD7B, NUMB, WASF3, TCF7L2, FRMD6, HS6ST1, FOCAD, C2CD2, SERPINE1, PIK3CA, RNF115, NBPF15, ADCY3, MSRB3, COL6A3, CACNA1C, LHFPL2, DTWD1, SGIP1, FOXO3, DENND2A, TUSC3, MORF4L2, ARNT2, SASH1, ANXA1, PMEPA1, MBD5, TTLL3, NBEAL1, GRK5, NOX4, MFGE8, HDLBP, LOXL2, DLD, TMEM87B, HEPH, KANSL1L, PCSK5, THBS1, CYP1B1, NFIA, PRKCA, NR4A1, ARHGEF17, COPG1, RAPH1, FLRT2, MAPK10, WDFY3, FAM114A1, UNC13B, CMTM8, GSN, LAMA2, RALGPS2, TBX18, SPACA6, IFT140, VCAN, CCDC7, PRR16, SLC1A3, COG7, OSBPL9, GLCE, LTBP2, CEMIP, SFPQ, ARCN1, PLCE1, TBC1D23, PLSCR1, ITGAV, RNF150, MICAL2, PALM2AKAP2, EBF1, SQSTM1, PTPDC1, JUN, CCDC57, TNXB, ANGPT1, EFHC1, ARFGAP1, DPY19L3, CCN4, EFNA5, PTK2, ARHGAP31, F2R, ARHGEF12, PLSCR4, SCARB1, KCTD9, DST, BGN, XAF1, JUNB, PHLDA1, HECW1, LRP1, RRAS2, STXBP5, MTA3, DDAH1, SOX5, UBE2Q2, TPM4, SH3D19, ADAMTS2, DOCK5, AKAP12, FBLN5, SERPING1, GHR, TSPAN9, PRDM5, POMZP3, MPDZ, TUBB6, SMAD5, SPRED2, NHS, NIPAL2, IGFBP2, PEAK1, TTLL5, FOXP2, ARHGEF10, FHL2, TFPI, APOL1, ARHGAP42, C1RL, SF3B1, SRSF11, GUCY1A1, ZFAND5, IL1R1, FGD6, HSP90B1, PPP2CB, PBX1, SEC31A, APOD, CHN1, KANK2, SPTBN1, NCKAP1, GPC6, ABCA9, COL1A2, THSD4, LATS2, TAGLN, VMP1, SSBP3, SELENOS, SMG6, NBL1, CTIF, KCNIP1, PLEKHG1, TSHZ3, PHLDB2, NUMBL, DCN, ZBTB16, SPATS2L, PRPSAP1, PDE3A, NR2F1, PLXNA2, LAMA4, PTPN14, PPP1CB, CLMP, CCN1, ENOSF1, CCDC102B, COL16A1, CAVIN1, NRIP1, ITGB1, RUNX1T1, ZIC1, PTPRS, LENG8, ABHD5, NIBAN2, COL1A1, ZCCHC24, FOSL2, RORA, SLC16A12, MTHFD1L, ARHGAP10, NINL, SGCD, NAV1, UACA, MAP4K3, TFG, CPEB2, BMP5, TRABD2B, RBFOX2, TENM4, SGPL1, CFAP44, ATP1A2, PDLIM7, TSC22D3, COL13A1, DUSP1, KSR1, FER, ZNF618, ZNF385D, PCED1A, COL5A3, KCNQ3, SAMD5, ASPN, CHSY3, RHOBTB3, TUT7, ATP10D, CRYBG3, KHDRBS3, TLN2, SESTD1, DLC1, EVC, LIMA1, FARP1, AMOTL1, PHLDB1, SPAG9, PKNOX2, RAB1A, TGFBR1, PLEKHA5, SNED1, IFI44L, YAP1, GPR173, PLEKHA6, TMEM132C, SYNPO2, DYNC2I1, FILIP1L, BCL6, STK3, TENT5A, MYO1B, NRP1, ZNF362, TPCN1, IGFBP4, ASPH, C1R, MCL1, TMEM43, PID1, ECM2, LAMA1, PHC2, ERC1, MRC2, CNN3, POLR2A, TNS2, FLVCR2, NID2, P4HA1, ISLR, ZRANB2, RAPGEF4, GGT5, GOLGA3, LRRK1, RAPGEF5, TRIO, SFXN5, CALU, SF3A3, CENPP, ITSN1, DAB2IP, FBXL7, SLC22A23, TIMP2, P4HB, LAPTM4A, GLI3, FAM20C, PTPRE, RASSF8, C7, IRAG1, EVC2, GK5, FOXP1, NOTCH2, PDE5A, GFPT1, ROR1, PTPN9, TPM2, RHOJ, NAP1L1, STK38L, DNMBP, MTSS1, SEC61A1, KIRREL1, CHIC2, PLS3, MRTFA, GOLM1, CCNL2, EPS8, PCBP3, PC, STK24, MYL9, SEPTIN10, CDH11, AFAP1, EPHA3, SCMH1, HDGFL3, PAWR, XXYLT1, SEPTIN11, GLIS3, SRSF6, LHFPL6, GMDS, CAMK1D, CEP112, SKI, CPED1, STAT2, JCAD, PPP2R3A, NEBL, DENND5A, RUSC2, IL4R, ABCA6, SH3RF3, PRRX1, NID1, SPARC, ZNF423, ZFHX3, LMO7, CYP7B1, STRA6, TCF4, SRRM2, FGFR1, LDLRAD3, PAPLN, DNAJC10, CGNL1, ANO10, CEBPD, ANKH, LIN7A, MAP4, ACADVL, CALD1, TMEM263, MBOAT2, NBEA, RAI14, APPL2, SRPX2, SYTL4, SSH1, CEP126, CLIC4, TSPAN5, TBC1D4, HDAC7, EMILIN1, BNC2, FOSB, ASAP2, ZBTB20, USP53, MAML3, DAAM2, SSBP2, AHI1, AEBP1, OAF, LRP6, ABL2, FBLN2, DOCK1, WBP1L, IQSEC1, ZEB1, ITGA8, PTN, WSB1, PAPPA, ADAMTS12, JAK2, TP53BP1, SEC23A, CEP290, COL6A2, NAV2, CFH, CEP162, NPHP3, THBS2, TLE1, AXL, NR6A1, RANBP17, SLC35D4, KIAA1671, ARRB1, PDE1A, PTPRM, GALNT10, FBXL13, BDH2, ZHX3, ZYX, RIPOR3, SH3PXD2B, COLEC12, PDGFRB, MTUS1, SLC9A1, CACNB4, TOP1, PTPN12, EPB41L2, GXYLT2, SEC63, PRICKLE1, DCAF6, FBLN1, FMNL2, MT2A, IFI44, CTBP2, PLA2R1, PSD3, ENG, BICC1, PAPSS2, KCNE4, SLC38A2, PXDC1, NR2F2, NAA11, VAV2, AKAP1, NFKBIZ, TMEM39A, PIEZO2, SULF2, ELL2, ZFYVE9, COL6A1, LAMB1, P4HA3, ABCA8, PDLIM1, MPZL1, ZNF516, CDC42BPA, ADGRD1, DYNC2H1, ERRFI1, PDZRN3, KAZN, SYN3, ABCC4, CHST15, ALS2, ADAM9, SRGAP1, GLRX, ANKRD26, AFF3, FKBP10, PKP2, CRISPLD2, NEXN, TRAM2, ADAM22, WDR86, PRKD1, GREB1, ALDH7A1, CNOT12, CTDSP2, FOS, CPLANE1, MYOF, PSMD1, MINDY4, NECTIN2, SLC6A1, ANTXR1, VGLL3, COL4A1, ACSS3, PTPRA, CDKL1, GRB10, SLC1A1, DCBLD2, LAMC1, PLEKHH2, HIPK3, MICOS10, CCN2, SKIL, PPM1H, AFF4, COL8A1, SLC2A3, LMNA, TGFBR3, CPD, COL12A1, UBE2E2, AVIL, EDNRA, EGFR, PTPN13, SDC2, PLD1, PTGDS, SVEP1, TIMP3, NEO1, PLOD2, NHSL2, TNFRSF19, PELI2, KLHL29, ABL1, ARHGAP32, SEMA5A, ITGA11, BMPR1A, KLF9, YBX3, UNC5B, EVI5, CTNNB1, LTBP3, ERCC1, TPST1, BACE2, SLC20A2, NBPF14, TBC1D16, RRBP1, DSE, MCC, MGP, SCFD1, DPYSL3, TBC1D32, RIMKLB, TTC3, CREM, CPQ, AHDC1, RNF217, F3, SHLD2, CFI, PRICKLE2, DOCK6, DZIP1L, WLS, ANXA2, KCNK2, EFNB2, LONRF1, SLC20A1, AASS, SPARCL1, PCNX4, RANBP3L, OSBPL5, PARD3B, CRACD, CRMP1, RASAL2, APBB2, TPM1, ELN, GNG12, ANTXR2, PLEKHA4, NFE2L2, SAMD4A, CCDC80, COBLL1, AOPEP, RUFY3, CTNNA1, WWTR1, SOS2, MID1, VCL, ITGA1, NEK6, LTBP1, YES1, ARHGAP29, DENND2B, MYO10, TGFBR2, WIPI1, TMTC1, SLC7A14, VIM, ATP1B3, ZBTB46, INTU, COL5A2, NCOA1, DYNC1H1, CMKLR1, DNAH14, TEAD1, PML, CHD9, ARF4, LAMC3, ITGA5, LYPLAL1, PER1, NTRK3, AHNAK, ROBO1, GSE1, UGDH, CLSTN2, ESYT2, EMP1, MON2, EXT1, CP, PTEN, PTK7, DLG5, NNMT, CTNND1, JAM3, TNFRSF10B, C1S, KALRN, ARHGAP6, MAMDC2, MAP3K20, ROR2, TIMP1, PLXDC2, RMDN2, URB1, ITGBL1, PALLD, PARVA, ECE1, CHSY1, CAMSAP2, SOBP, SLC7A11, PTPRG, PXDN, PARP14, ADAMTS10, MYO6, PAM, SORBS1, COL4A5, SULF1, NFIC, PRKAR1A, MIDEAS, LUM, MTMR2, KREMEN1, FN1, BMP1, DZIP1, STXBP4, COL5A1, ATP9A, CYBRD1, APP, NPAS2, NAALADL2, MIPOL1, COL11A1, PDGFRA, GFPT2, MAN1C1, DHRS3, RND3, ABI2, PPFIBP1, COL7A1, CTTN, SFRP4, LPP, SBF2, KLF6, GOLGA2, SETBP1, SPIDR, ACO1, DDR2, COL27A1, CDK14, CECR2, RBMS3, TSC22D1, RIN2, SERPINH1, BOC, STAT3, FAP, REEP3, TEAD3, CLDN11, ATP13A3, DRAM1, FBN1, ZFHX4, COL4A2, SVIL, PLCB4, RNF220, COPB1, ITGA10, PDXK, ITIH5, ZIC4, IFT81, WWC2, NFE2L1, ADAM12, FNDC3B, ODF2L, FAM20A, SH3RF1, SPRED1, CALCOCO2, TCF7L1, BICD1, MICALL2, CXCL12, RBMS1, RCL1, DNM1, JAG1, MMP19, RCN1, CYTH3, GOLGB1, DLGAP4, TTC28, ZMAT3, CTNNAL1, MED13L, ITGB5, COL18A1, COG3, GABBR1, EGR1, TRPC1, TJP1, CDC42BPB, S1PR3, FSTL1, SPSB1, WDR27, ADD3, SEC24D, TRMT11, PTPN21, TNS1, AUTS2, RARB, NXN, KIAA1217, PER2, SLC24A3, UST, ALDH1A2, PARD3, ASAP1, ATP10A, KCNT2, SEMA3C, SLC25A43, IGFBP7, ANKRD10, PRKD3, ARMC9, FERMT2
Column: 401_2024_2719_MOESM2_ESM.xlsx-Supplementary_table_5-Unnamed_36

Genes (1217): PPM1B, CNPY2, SEMA6A, KIF1B, RAPGEF5, IL1RAPL1, PER3, TTYH1, CDC42BPA, PTN, KCND3, L3MBTL4, ZNF439, MAN2A2, HCN2, ZSWIM6, AGO2, TTL, STX4, ANKRD36, ACTN4, SORT1, PWWP2A, ACAP3, TTLL11, PRIMA1, CNTNAP4, PHAF1, RAB11FIP4, PCDH17, ZMAT1, GIT1, EPB41L2, TLN2, EMC10, UTP20, ROGDI, UBAP1L, GAB1, KATNIP, PEX1, ENPP6, SCGB2B2, ARHGEF10, NKTR, ERMP1, RHBDL2, ANKUB1, NFASC, FARP2, DUSP16, ABHD6, NTRK2, OGFOD1, CEP170, MAPK8IP1, MINDY2, OSBPL9, SELENOW, LGR5, UBE2Z, CC2D2A, SPIRE1, ANLN, AIF1L, FAM169A, BTD, PPA1, SEC14L2, TNNI3K, SLC25A13, TMC7, TMEFF2, SLC35E4, DOCK3, RANBP17, PTPRK, INPP1, SLC31A2, PMP22, ZDHHC9, TMOD2, ZNF451, ZRANB3, DPF3, GALNT15, CHD7, SLC4A8, GPR158, PCGF5, CLIC4, FAM171A1, SH3D19, FRYL, IGSF11, BRSK1, KCNMB4, PIGH, CERCAM, MAPKBP1, COPG2, TULP4, PHACTR4, ZFYVE1, POC1B, RCOR3, KIF1A, UNC5C, CAMTA1, FAM228B, UBXN2A, NFKBIZ, ZNF577, CDC42BPB, CD46, PSEN1, NCKAP1, TYRO3, ZNF189, PROX1, ARHGAP5, C10orf90, NCAM1, AMER2, GBP2, MOBP, AGBL3, SLC24A2, TPST1, SLC44A1, DPH6, SEPTIN10, DYNC1LI2, PDE1C, GNG7, KCNH1, AGTPBP1, TNKS, ENDOD1, IL3RA, ROR1, RIN2, HIBCH, TBC1D12, PGBD5, SGCE, NXPE3, USP54, APBA1, MBNL2, SH3PXD2A, USP31, PSD3, LARP6, APBB2, SAMD4A, URM1, DCUN1D4, TMEM184B, HSD17B4, ZNF37A, CILK1, ZNF621, NKD1, LGR4, KIF5C, NALCN, RALGAPA1, PLD1, TLE4, SPP1, SCRN1, PRKAR2A, BCAR1, ASXL3, TANC1, CNP, PTDSS2, ZCCHC24, DOCK5, SCARB2, SLC38A9, PLLP, ABCD4, MTUS1, SH3GLB2, KIAA0586, KANK1, MYH14, ANXA4, RALGDS, ANO4, MAP7, ARHGEF37, MEIS1, CRYL1, SLC13A3, CD47, CAMK2D, INPP5A, MYO5A, KLHDC1, ZNF532, TSGA10, PLPPR1, PLEKHB1, PIK3CB, STARD9, PPP1R21, NAGLU, FKTN, ANKRD36C, ARRB1, CRYBG3, NKX6-2, TWSG1, TJP1, TMEM258, NF1, SLC23A2, GALNT7, DNAJC6, CCDC82, ATP10B, FANCC, ZNF397, NT5DC1, GNAI1, MYO6, LRRC8D, NBPF12, PTBP2, SPECC1, SVIP, NRP2, LRP1B, GTF2I, RASGRF1, CDH1, GDPD1, IGF1R, FMNL2, PLA2G4C, ASPHD1, ALAD, ZDHHC20, INPP5F, PAXBP1, PHYHIPL, KIF3A, LANCL2, CCNY, PHACTR3, SECISBP2L, KIAA0408, TTC6, PBX1, EVI5, ANKRD18A, ST8SIA5, SORCS2, BAZ2B, HIPK2, ELAVL3, AOPEP, PALS1, CDH8, SPATA22, LPAR1, ZNF462, LGI3, ATP6V0A1, CPQ, BCAS1, RASSF8, PI16, IWS1, ARFGEF3, CMTM4, CYLD, PXK, FSCN1, RTN4, GRIK4, GLIPR2, PREX2, NECAB1, CARNS1, PAAF1, TCF4, PEAK1, FAXDC2, PARP9, ABHD17B, AKNAD1, SERAC1, BMERB1, STARD13, MINK1, SHROOM1, PHLDB1, MYO1D, NCOA6, IBTK, SPATA7, CAPS2, QTMAN, RGS17, RASGRF2, AP1S2, KAT2B, SGK3, VRK2, HEPACAM, CADM1, KIAA1755, SEC14L5, PDE4B, HIP1R, LARGE1, PHLPP1, ASPA, CXADR, SEMA3B, GATM, BBX, SPSB1, KIDINS220, RFFL, ADD1, CDH2, CADM2, EML1, CPLANE1, PDE6B, GDAP1, GARNL3, HABP4, GPM6B, NME9, APIP, HID1, RTKN, SPATA13, ANKRD36B, FTCDNL1, ELL2, CARS1, STMN1, DSEL, PCCB, JADE3, ENPP2, CAPN3, ROBO1, CPPED1, SELENOP, CFTR, C1orf198, MFAP3L, PDK4, RHOBTB1, DPYSL2, TUBB4A, ADIPOR2, MTERF1, EPN2, COL4A5, RGCC, LRIG1, AUTS2, MOG, CACNA2D1, ZNF280D, DPYSL5, MTCL3, TMEM63A, SLC35D2, PACS2, CLTA, MON2, EXTL3, RTN1, SLC5A11, PCDH9, DST, NR6A1, OSBPL1A, ARPP21, CPEB4, NMNAT3, FAM222A, CXXC5, AAMDC, MTURN, TCF12, ITGA2, TRPC4AP, CAMK2N1, STAG3, NBPF1, PEX5L, SLC35E3, RMC1, BACE2, MAGI1, LRRC7, NTM, RNF220, CHRM5, SOX10, MAP4K5, PLEKHA1, SPOCK3, FA2H, ANKRD28, NDST1, ZNF565, AGAP1, NUAK1, HEG1, FBXL7, CADM4, MAPT, SLC27A1, SIK2, CRB1, CHADL, ANKS1B, KIF19, COL18A1, FMO5, EEIG1, BIN1, PPP2R5A, MPP2, CD9, TMEM140, RETREG1, PNPT1, CERS4, ESRRG, DNM3, ELOVL7, MEIS2, ZC2HC1A, NEK1, KLHL24, FBXO7, MYO1E, MPDZ, ERBIN, FEZ1, MEGF9, HLCS, KIF16B, LSAMP, ACSS2, ARHGAP1, GLCE, TLL2, SPATA6, ARHGAP24, BNIP3L, GPR137C, LTBP1, TRIM62, STX16, EXOC6B, PIGC, OTUD7B, PRELID2, SEMA3C, ATP8A1, ST3GAL5, ALDH3A2, EPB41L1, EFHD1, FAM114A1, GAB2, HBS1L, MAT2A, POMGNT1, DIPK2A, ADAMTSL3, HECW2, CHKA, CTNNA2, HCFC2, KCTD8, SHB, PSMG4, ZHX3, FAM193B, SESTD1, NLK, AMPD3, INVS, RNF157, CTNNA3, MXI1, TP53TG5, NIM1K, LRRC63, MAST3, TRIM59, MPC1, TSPAN15, SPTBN1, HIP1, LRP6, GLDN, MAP4K4, CDK18, FAM177A1, ATP9A, DOCK10, RNF144A, PTK2, POGZ, APBB1, ADSS2, CA2, FNIP2, PTPRD, MEGF10, TIMP2, ZNF708, RCAN2, PHACTR1, RASGRP3, MBP, GPSM2, NCOA1, RNF13, CPB2, ZNF638, ADAMTS14, YWHAQ, LRRTM3, PDE8A, PLD5, TMEM117, AKAP19, HDAC11, TTYH2, ERBB4, DBNDD2, KEL, FLCN, TTBK2, COLGALT2, FAM219A, USP14, MYRF, STAT2, ST6GALNAC3, MAL, DENND2A, RERE, CTBP2, RPGR, ELOVL1, HEPN1, WASHC5, SLC25A27, PPP2R3A, KLHL3, PTPN13, BTBD3, ZNF146, SAMD4B, GRIA4, PPFIA2, CORO1C, CPEB3, SHROOM4, PLEKHG3, MTMR2, P2RX7, TUBA1A, ATG4C, SLIT2, MAGI2, DLG2, CLDN11, PRTFDC1, SPART, ABCA8, ZEB2, CDH20, SLC22A15, C12orf76, PRRG1, ATF7, RAB30, TRPC1, CDC14B, KCNK10, DAPK2, ZNF365, ENOX1, CTTNBP2, TMEM165, WWOX, NAALADL2, CLCN4, CATSPERG, PPP1R16B, S100B, FOXJ3, TTLL4, USP40, SYT9, TANC2, PPP1R12B, SH3GL3, PIEZO2, COL10A1, CPEB1, MAX, MID1, MDGA2, SLCO3A1, EPHB2, RAPGEF3, L3MBTL1, RNH1, PLS3, MTMR7, MGAT3, HYCC1, ULK2, SH3TC2, SLC11A2, SYNDIG1, ZBED5, RFTN2, SPOCK1, SSBP2, SGMS2, LSS, NEGR1, ZFHX4, NFIB, UBE2E3, GLUL, CDK5RAP2, WDR20, ENO4, STARD7, MYCBP, NEK3, ELMO1, EGLN3, SH3BP4, GTF2IRD2, TNRC6C, ITPKB, UBE2E2, MAP7D1, CNOT2, CDK6, LPGAT1, NAPEPLD, PTGDS, PPFIBP1, VAPA, DNM1L, BBS9, CLOCK, FNTB, PALM2AKAP2, MOSPD2, GXYLT2, MBOAT2, RCBTB1, TOM1L2, SLC48A1, BACE1, TBC1D2, ABCA2, KIAA0232, GRM3, FN3K, PLCL1, PSRC1, TF, CECR2, PIM3, MKRN3, SAMD12, PRUNE2, CPNE2, MAP1A, IRAK2, GRK4, KLHL28, LANCL1, SLCO1A2, SPAG9, WHRN, DLG1, CREB5, DHX32, UGT8, DYNC1I1, HHATL, LURAP1L, SGIP1, ENOSF1, CD22, GPC5, TMEM235, EMC2, KLHL32, CCDC88A, ATP1B1, JAM3, GAS2, FSD1L, TJAP1, CDKL5, CRADD, KIAA1328, TMED10, DEPTOR, RNF141, MGA, UBR3, LIFR, NIPAL3, CYBRD1, RABGEF1, ARHGEF2, RILPL1, UBE2R2, CEP70, NDE1, LAP3, CTNNA1, PYGB, ALCAM, MAP6D1, TIAM1, AP3B2, TRIM2, TCP11L2, SLC22A23, NEO1, DIP2C, APP, FHIT, SHMT1, PPM1H, SH3YL1, PDE1A, SPTLC2, NRG2, ARHGAP22, FUT9, WSB1, CTTN, ZFHX2, EVA1C, GCA, MICAL3, SVEP1, LDB3, ECPAS, MATN2, NPC1, HS3ST5, QKI, METTL25, ABTB2, BCL6, MCF2L2, PPP1R14A, SEMA4B, STAMBP, ABCA3, NEDD4L, ATE1, TPD52, ZMIZ1, SUN2, ADGRB3, SGK2, JAKMIP3, TESK2, KIAA1958, FCHO1, ZBTB16, MLH3, PAPSS1, ANK2, STK3, SLC7A14, INF2, DYNC1I2, NFIA, PIP4K2A, PLPP1, PAPOLG, LTN1, NIPA1, FNIP1, LAMP2, ANK3, EPB41L4A, GALNT13, AK5, ADCY5, MVB12B, PCDH10, FBXO32, PIR, NLGN1, ZDHHC11B, GLTP, TMCC2, CLDND1, OMG, DOCK1, HTRA1, GINM1, IFT88, LIMCH1, CLMN, FAM171B, EXOSC10, ADGRL3, TMEM144, WDFY3, FOLH1, ENOX2, RAB40B, KDM6A, PRSS48, PDZD2, NCAM2, SASH1, GPRC5B, ZDHHC14, ST3GAL4, PRKCZ, UHRF2, ZNF704, SNCA, KIF13A, ZBTB20, ST18, RPS6KC1, GATAD1, EFNA1, PACC1, DNAH17, FUT8, ACER3, PTPRE, BCL2L1, CCDC122, BBS2, MAN2A1, VPS13C, PLPP2, KIF21A, TECPR2, CDIN1, CLASP2, CBFB, GPHN, PLP1, DNER, PLCH2, EDIL3, STXBP6, FANCL, NCKAP5, ATL1, SLC4A5, PIGU, CLIP4, STRN, B3GAT1, LRP4, LGALS3BP, SEPTIN4, LRRC1, FAIM2, IKZF2, WASF1, DCTN1, ZHX2, BCL2L14, DENND5A, ZNF652, ABCC5, HDAC9, GPT2, DOCK9, CUEDC1, KIF13B, C21orf91, KLHL4, NKAIN2, TMEM230, MAPRE2, FOXN2, CHST3, DGKI, NDRG1, PCSK6, TRIM13, KIF6, COBL, KLK6, KLHL2, COPA, RNF130, NOCT, BRF1, KCNK1, CCNYL1, HAPLN2, ACTN2, SEPTIN8, SGK1, CALM2, DOCK4, CSRP1, CPEB2, CDH13, WDPCP, DENND5B, SNX30, ABCA6, TMEM98, SEPTIN7, PGAP1, RGL1, MOB3B, TMEM64, FBN1, GRID2, SLC12A2, GRIA2, SH3RF1, ZDHHC2, POLR2F, GK5, PPP2R1B, GCNT1, GIPC1, AGPAT4, PTPRF, EVI5L, GNE, PLAAT3, TMEM87A, PRH1, EFR3B, KCTD3, GRB10, SREBF1, HHIP, ADD3, IPO13, EML2, SNX1, FAM13B, DIPK1A, RUFY2, CCP110, HOOK3, MYO18A, RPS6KA5, LHPP, GREB1L, PTPRS, GSN, PAQR8, MYH11, TMTC4, DMXL1, KCNH8, HDAC4, ARHGAP21, ATXN2, SIK3, SMURF1, KCNJ10, CSMD2, ADAMTS4, LACC1, PLIN3, ENAH, ZNF483, NOMO1, BMP8A, IQGAP1, DPY19L1, GAREM1, APPBP2, TJP2, PCBP4, BAALC, PHC2, CBR1, KIZ, AMD1, CYP2U1, BCAS3, SYT14, SLAIN1, ELAPOR2, NPAS3, ANKIB1, ANKRD23, OLIG1, SWT1, SGMS1, PTPN11, TSHR, ELF2, DENND11, PPP2R2B, INSR, CNDP1, DNAJB2, MCF2L, RUFY3, MUSK, CLASRP, HYDIN, RAPGEF6, ITPRID2, ASRGL1, PLEKHH1, AFMID, NFIX, PPP1R9A, DDR1, APC2, FGF1, DPYD, MTX2, ERMN, SYNJ2, CNTNAP2, FAR1, SLC25A29, BTRC, RYBP, TRIM9, AIG1, DSCAML1, PPFIBP2, KLF3, CNKSR3, MICU3, CATSPERE, SERPINI1, AMBRA1, REPS2, SDCCAG8, IFIT3, TPPP, DLC1, PKD2, NCOA7, OSBP2, ATP11A, FIGN, SMIM14, NUP214, ARAP2, TTLL7, NRXN3, TMEM135, SYNM, TOB2, TFEB, ARHGAP39, PKP4, LRRFIP2, ARHGAP23, QDPR, CTIF, CTNND2, PRR5L, CPOX, UNC5B, STXBP3, ZC2HC1C, ERBB3, SLC39A11, SLC6A6, NLGN4Y, OTUD7A, AFDN, RASSF2, SLF2, VPS35L, TRMT13, PADI2, SOBP, PIK3C2B, PSAT1, ITGB8, GTF2IRD1, ACYP2, CDK19, CNTN2, WSCD1, CDH19, CORO2B, PTPDC1, FAM13C, ZKSCAN1, DMD, RALGPS1, NINJ2, SSBP3, IQCJ-SCHIP1, FRMD5, TMCC3, ILKAP, AGBL1, PRKN, USP32, DPP6, EEPD1, RDX, AVEN, EMILIN2, PYGL, SPINT2, ATG13, ZFYVE16, AKAP6, MTMR10, INSYN2A, GRID1, BOK, ZNF536, BACH2, NOVA1, FRMD4B, BEST1, MIPEP, APBA2, FDFT1, STOX2, GNAO1, DTNA, KIRREL3, FAM193A, SIRT2, SOX2, WDR59, ZBTB47, DIP2B, RHOU, WDFY2, TMTC2, HPN, ITCH, DICER1, NAV1, LRRC8B, PPP2R2A, UGGT2, UBE4B, FERMT2, TMEFF1, FBXL18, ZNF608, CYREN, SIAH1, PDK1, PLXNB1, VXN, JAKMIP2, CEP97, SYCP2, NAV2, TTC7A, NRBP2, GPR37, APLP1, LDLRAD3, SNX29, CLIP2, SCD5, SRPK2, NASP, SCD, FAM107B, RAB3IP, TOGARAM1, TECR, PLEKHH2, DIXDC1, FAM124A, ZSCAN30, SRCIN1, DAAM2, YPEL2, STMN4, AASS, PWWP3A, SLC6A1, SYT11, MTCL2, EPM2A
Column: 401_2024_2719_MOESM2_ESM.xlsx-Supplementary_table_5-Unnamed_37

Genes (1285): CDH19, PPP1R13B, MBOAT2, GLDC, JPH4, CSMD1, PEBP1, USP11, CRACDL, TTBK1, ANO4, NIPAL2, TMEM38A, KCNK10, CYP46A1, GRM5, GRIA2, XYLT1, CDH10, FBXL13, FAIM2, SRRM4, PLXNA4, CHRM3, ME3, PABPN1, PGAP1, NAALAD2, PDZRN4, KIRREL3, SCRN1, DTNB, RAP1GAP, ZNF345, CSRNP3, PNPLA7, EPHA4, LRRTM4, GFRA2, SULF2, NOS1AP, PPP3CA, CSMD2, SLC24A3, ILDR2, PNMA2, KHDC1, PBX1, TAFA5, MGLL, GRB10, MXI1, SLC60A2, TLN2, RYR3, BCR, NBEA, TTC21B, ZFYVE28, ENC1, MNAT1, SHC2, ATP8A2, FAM13C, MAGI2, SCAI, PPP2CB, CRLF3, GGT7, ARHGEF28, PEG3, CELF5, ABHD2, DNAH7, CAMK2N1, P4HTM, MAP6, SHISA6, ADAMTS19, ADARB1, JAKMIP2, SLC8A2, LDB2, ZNF483, TENM4, MYEF2, PTPRB, CACNA1C, MAPK10, STXBP1, HPRT1, CLVS1, REPS2, NMNAT2, VSNL1, CAMK2A, BRINP3, C3orf70, ARFGEF3, TJP1, SPOCK1, PRRT2, GFAP, SHANK3, ACACA, NEGR1, GABRB1, RIC3, GNAI1, ADGRL2, PPP2R3A, RGS7, PHLPP2, OPCML, LZTS3, LRRN2, STRBP, UNC5D, RUNDC3B, TNR, LRP11, GRIN1, RUNX1T1, GREB1L, PRKACB, DLGAP3, CMYA5, LMTK3, RBFOX2, CDC25B, KALRN, FGFR1, HECW1, PKNOX2, FAM171B, ARHGEF26, FSTL5, IRS2, HDAC9, KCNC1, STK33, ZDHHC14, ACTR3B, MTHFD2L, PITPNM3, WIPF2, CDC42BPA, SV2A, CRMP1, PTPRN, EML6, GPR173, ERC2, NAALADL2, NCAM1, KCND2, UNC80, MCTP1, RIMBP2, RFX4, BCL11A, TMEM132D, SYNGR1, GRIK1, CSGALNACT1, MAPT, MAGI3, DST, NPTXR, GLT1D1, FOCAD, MATN2, CADM2, SLC2A11, ZNF667, ZFPM2, CRPPA, RAPGEF2, CTIF, CAMTA1, PRDM5, PDE4DIP, CPEB4, AFF3, SYT11, CECR2, LMO3, PLPPR5, ARPP21, ANTXR1, ADCY1, UNC13C, ABI2, NLGN4Y, BDH1, TBC1D32, WLS, AK5, GABRA2, WNK2, REDIC1, SGSM1, PTPRD, ANKRD36, SPAG16, TMEM178B, ATP13A2, ZER1, FSIP2, FAM135B, CALY, NRG3, DGKI, ZNF273, RALGPS2, SUGCT, B3GAT1, GPM6A, ZNF365, PDE8B, NTN1, SCAMP5, MKLN1, GPC1, RPS6KA2, CES4A, CDH22, CACNA1B, ZMAT4, TMEM232, NTNG1, SEMA3E, GRIA3, B9D1, FRRS1L, MCF2L, ROBO2, ATL1, STXBP5, RNF157, NIM1K, MACROH2A2, JAZF1, UCHL1, CACNA1A, OSBPL6, GALNT13, TMOD1, SNCA, ASXL3, SSBP2, KIFAP3, GAD1, GRIK2, SHANK1, KIF21A, TMEM132B, UNC5A, TNNI3K, ZDHHC21, CASTOR2, TSPYL2, MAPRE3, PCDH17, EML1, NDRG4, STAG3, SEZ6L2, AKAP12, ASTN2, RAD9A, CC2D2A, ANKRD33B, DPY19L1, RAB11FIP3, GRIP1, CPE, PREPL, IL1RAPL1, IQSEC3, ADCY9, CCDC85A, DOK5, SLC2A13, GRID2, MAP7D2, CAMSAP2, ABLIM2, SMYD3, SH3D19, ITGA9, CRB1, KCNH1, PIP5K1B, LONRF2, PTPRE, CALM1, PPM1L, KIAA1958, DENND5B, LSAMP, TMEM59L, PLCE1, ANKRD6, KLHL23, HIP1R, BCAS1, PRKAA2, CFAP221, DPYSL2, LINGO2, SLC4A8, DLGAP4, SPIRE1, GOLM1, SEC14L2, GABRB2, ZNF713, ANKRD30BL, ARHGAP44, HOMER1, GDPD1, FHOD3, NPAS3, UBE3A, ERBB4, SLC35F3, LHPP, PDE1A, KIAA0408, RAPGEF4, STMN4, YWHAG, RGS17, SPTBN4, MRPL33, JPH3, CADPS2, CSTPP1, RTN4RL1, NPDC1, DYNC1I1, ZDBF2, CSMD3, CKB, SPDYE3, RBKS, COLQ, DNAH6, PRNP, PRKD1, ICA1L, MAMLD1, TANC1, LRRC8B, PCDH7, RNF150, SYT17, CASKIN1, XKR4, GPC6, PRKCE, AGAP1, KIF26B, NRXN1, CADPS, SLC13A3, BSN, ZCWPW2, DAB1, GDAP1L1, KCTD16, QTRT1, PDE2A, MCF2L2, GTF2I, GPHN, ARMC9, LIFR, TIAM2, KCNJ3, AP3B2, GSTA4, SHC3, CNIH3, RIMS2, TOP6BL, GALNTL6, PRKCI, APC, SLC24A2, MTURN, DRC8, KIF1B, MMP17, RTN3, SORBS1, BCL2L14, MGAT4C, SLC1A2, CEP126, CA11, IDS, SLC6A1, MTUS2, NETO2, SPECC1, SYNE1, TYRO3, MYRIP, DNAJC6, GULP1, THRA, CRACD, GRIN2B, SLC8A3, PPP2R2C, ABCC8, ZNF248, LRFN5, NECTIN3, RGS12, DLG5, MAST1, PDE10A, CRTC1, TUB, SRRM3, TSGA10, GABBR1, CCDC136, SOX6, ENSA, LDLRAD3, L3MBTL4, ARK2C, PREX2, TNRC6C, MED12L, KIF1A, NREP, TVP23A, DZIP1, WDR17, STXBP6, AACS, GABRB3, KLHL3, SCD5, TRIM9, TNIK, KCTD1, STK32A, ABCA5, SPATA6L, DPY19L3, CCPG1, MTMR7, CACNG3, DTNA, BCL9, KCNQ2, SEMA4B, LRRN1, GPR137C, OLFM1, ZSWIM5, AGBL3, SYNDIG1, ANK3, TTC7B, DCC, ELMOD1, NEDD4L, TMEM132C, SLC25A12, UST, SYBU, LMTK2, DOCK3, ELAVL4, PGM2L1, FAM81A, PRSS51, ATP1A3, FRY, SLC9B2, CLSTN1, IRAK1BP1, ARMC2, ARNT2, RNF144A, NUMBL, TTLL7, UBR3, TMEM130, CHN1, AMZ1, FAT3, DLG2, LMO7, KIF13A, OPHN1, PKIA, AFAP1, MRAS, PHF21B, MYT1L, PRSS23, TCF4, HTRA1, MMP16, MGAT3, ALK, ASIC2, EFR3B, GOLGA8B, MACROD2, ADAM23, NRG1, CIT, CNTNAP3B, MAPK4, MTCL1, CLDN12, PPIP5K1, NECAB1, HABP4, MTCL3, EPB41L2, PDZRN3, ACSL6, HSPA4L, FLRT2, EFNA5, TTLL11, RGS6, GLRB, HOOK2, CACNB2, CLVS2, RYR2, PRKCZ, CCDC92, FBXL2, SYT1, NCAM2, CDKL5, DLGAP2, TMEM163, CADM3, DPF3, B4GALNT4, ZNF827, DSCAM, FAXC, TPST1, ZFHX2, NEK10, UGGT2, SEMA6D, RIT2, MAN1C1, WASF3, ACAP3, CYP51A1, TRIM2, IQSEC2, CACNB4, PHACTR1, CREG2, NXPH1, NRXN2, CNTNAP5, APBA2, PRXL2A, DOCK7, NPAS2, NOVA1, MTA3, CDH9, ZC2HC1A, NCS1, SUN1, NAV3, NTM, PLEKHA5, NPTN, ABLIM3, MICU3, LMO4, FZD3, LRP6, PPM1E, TMEM14B, TAFA2, COL16A1, NR6A1, ELAVL3, PPARGC1A, FADS1, CDH8, CAMK2B, NAV2, ARHGEF11, TANC2, ADGRL1, CPLX2, KCNMA1, NELL1, DGKG, SH3GL2, TIAM1, PRKAR2B, LARP1B, PHYHIPL, SH3PXD2A, RCAN2, TRHDE, HIVEP3, SEMA5B, APBA1, MAP2, MICAL2, ZCCHC14, ATP1B1, DLGAP1, MPPED2, NOVA2, AEBP2, DNM3, LRRTM3, SNAP91, PI4KA, IGSF9B, MAP3K13, NRCAM, TCAF1, CNR1, CTNNAL1, CDH18, PCDH15, FBXO16, AKAP6, RAP1GAP2, TUBA1A, IQCK, GPM6B, SLC44A5, TENM3, SLC4A10, CLIP2, LUZP2, BICD1, TMEM178A, FRAS1, CACNA2D3, ZNF25, CACNG4, NFIB, DCAKD, NLGN4X, SOX5, CNTNAP2, LIMCH1, BRINP2, GRIK3, SLC22A17, RALGPS1, ZNF385D, SMOC1, NALCN, RPH3A, UPF3A, UPP2, SLC35F1, DYNC2H1, REEP2, THRB, GARNL3, KCNK1, C1orf21, ZBTB7C, DPY19L2, IL1RAP, ASTN1, TMTC1, SULT4A1, APC2, AKT3, FADS2, DNER, RAB40C, ZHX3, RNF180, ASB3, RIMKLB, CNTNAP1, ENO2, SH3RF3, DZIP3, NEXMIF, CHL1, CFAP36, JAKMIP3, NRXN3, MAOB, TTC8, NLGN1, SGIP1, GNAL, GPRASP1, KCNIP4, CDH20, LHFPL4, KAZN, PAPPA, FAM110B, RCAN1, ANO5, BRSK1, FBXL18, ZFHX4, PIK3R3, LRRC4B, AHR, FAM135A, LINGO1, NOS1, SORCS3, CAP2, MXRA7, SYT14, RAB11FIP4, CNTN3, ZNF704, GNAO1, P2RX7, DNAH14, ARHGEF9, MICALL2, RALYL, PDZD2, SLC6A17, BAALC, CEP112, NETO1, AMPH, SLC25A27, MARK1, TTC3, CACNA1D, MEGF8, KCNT1, RAB6B, DRC4, HRH1, LGR4, IL3RA, HFM1, GPR158, ADAM22, ZFR2, GNB5, RUFY3, LIMA1, TMEM63C, DNMT3A, CACNG7, ADGRA3, SIPA1L1, MYRFL, MRTFB, CTTNBP2, ZNF821, FBXO21, CDC14B, SHISA9, MACROD1, ATRNL1, FAM78B, ZNF91, SPTBN2, NT5DC3, ZNF608, SPARCL1, BRSK2, UNC79, TARBP1, SLIT2, SH3BGRL2, VSTM2B, ECE2, MPPED1, BASP1, PACRG, RAB3C, ADD2, SCN9A, CACNG8, SYN3, CDKL1, AUTS2, MAP9, CCDC144A, MPDZ, ESRRG, RAPGEF5, ROBO1, MAGI1, LRRC7, PRELID2, PTPRF, NDST3, SYT7, KCNN3, EPB41L4B, CALN1, EHBP1, TSHZ3, MAP1B, KIAA1549L, WDR19, GOLGA8A, GTF2IRD1, KIF3C, PPFIA4, CXADR, CTNNA2, ADGRB1, KCNMB2, ZNF318, UNC13A, RBFOX1, FRMD4A, ZNF197, LRRC4C, OSBP2, KCNT2, SLC41A2, PGBD5, ST7, KHDRBS2, HCN1, SSX2IP, ADGRL3, CNNM2, TRPC1, ST8SIA5, SACS, EFCAB6, TSNARE1, CUX2, NAV1, HECW2, CC2D1A, CDH2, ELAPOR1, PAK5, PTN, DMD, MGST1, NRG2, PTPN21, WDPCP, BRINP1, MROH1, DPP10, MAK, GABRA4, KIF5C, AHDC1, VGLL4, EPB41L5, NR3C2, KLHL4, SEPTIN3, MYO9A, NDRG3, C14orf132, PRICKLE2, KCNIP1, ADGRB3, FADS3, PKIG, NME5, MAST4, SH3GL3, RFLNA, SLC1A1, UBE2O, GRIA1, ST6GALNAC5, GFPT2, GNA12, CAMKK1, SORBS2, CLASP2, MDGA2, ICA1, NPHP4, ARHGAP20, CHSY3, CSRNP2, SCN1A, GABRG3, FRMPD4, ZNF540, LARGE1, AFDN, MAP1A, NTRK3, KSR2, ANKRD26, SLIT1, NCKAP1, DOK6, B4GALT6, FER, ZNF532, ZNF804A, ATP2B2, IGSF21, SPTAN1, FAM184A, FIGN, RNLS, NDFIP2, ENTREP2, MEGF11, GOLM2, MIPOL1, KNDC1, SNX32, ATP9A, KLHL7, CNTN4, OXR1, PTPRZ1, CNOT2, AHI1, RBFOX3, THY1, CMTM4, PEX5L, MYH10, CNTN1, KCNH7, DGKB, PCSK1N, MYO16, GALNT17, BTRC, KIAA1217, LRRC49, TRIO, AGBL4, SCN3B, PRKN, CTDSPL, HDX, CCDC30, EPHA6, ITGB8, ENAH, TENM2, DNAH9, KIAA0930, PID1, PRPF40B, PTPN5, NEK11, EPHB1, DNM1, GABRA1, CPEB1, ARMCX5-GPRASP2, PPP4R4, KCNB2, ATCAY, ZNF536, CLU, TUSC3, DIXDC1, NPIPA1, TMEM108, REEP1, ERC1, PAK1, LRFN2, SERPINI1, GABBR2, KCTD3, NOL4, MOK, WDFY3, DSCAML1, CABP1, ZFYVE9, GUCY1A2, BEND6, ARHGEF4, PYGB, EML5, GSG1L, MAP7, GALNT18, SEMA5A, ABAT, DKK3, CA10, JUN, NKAIN3, THSD7A, SYNGAP1, SYNPR, HYDIN, PLCB1, TRMT9B, GRID1, CCDC57, GRIA4, ATP2B1, ABCB9, OTUD7A, SCG5, ANK2, R3HDM1, CCDC3, RTN1, CCSER1, PCDH9, GRIK4, EEF2K, FAM169A, SYP, CAMK2G, KCNQ3, SUSD4, GPLD1, HS6ST3, CADM1, LNX1, AIG1, FXYD6, SMAD1, NSG2, PCLO, CPLANE1, PKD1, BMPER, FUT9, SYN2, CNKSR2, EGR1, GRIK5, PRICKLE1, PALM, TIMP3, NKAIN2, NALF1, FAM153A, HSPA12A, CFAP54, PSD, SDK1, VCAN, PAK3, ATP10B, EPB41L1, MTSS2, NEBL, REV3L, PHACTR3, SHANK2, GABRG2, MEIS3, PTPRO, FRMD5, YWHAH, PCSK2, KIAA1549, SGCD, DNAAF11, ZNF462, SCN8A, TSPAN7, MICAL3, MDH1, LHFPL3, LRP1B, GRM1, FAM184B, KIF5A, TRPM3, DYNC2I1, TPCN2, PLEKHA1, CORO2B, SAMD12, SRCIN1, TMEFF2, TNRC6A, ANO10, SNRPN, CLSTN3, MEF2C, SMARCA1, SNTG1, SNAP25, MEIS2, SLIT3, GRK4, CNTN5, ENOX1, SEZ6L, COBL, TNC, EXD3, CDH4, ACOT7, GAP43, XKR6, ARHGAP5, MTCL2, MSRA, HS6ST1, EPHA5, DCLK2, EYS, CTTN, FGF12, ANKFN1, SCN2A, WWC1, FAM171A1, IGF1R, ABCA3, CPNE5, TENM1, SGCZ, ABCA10, TSC22D1, KCNQ5, NTRK2, C2orf72, LRP12, ARHGAP32, PLXNA2, IQCJ-SCHIP1, KCNN2, DCLK1, WASF1, ZNF577, PLD5, PTK2, USP49, PPP2R2B, ADARB2, AJAP1, ARHGAP31, MAPKBP1, PTPRN2, GRM7, DPYSL3, EXOC6B, NEURL1, KIFC2, ANKS1B, CCDC171, SRGAP3, DPP6, RFX3, ERICH3, GAS7, CACNA1E, NFASC, PTPRR, RNF24, RAB3IP, ZNRF3, KCNB1, DIP2C, RGS7BP, DAAM1, PRKAR1B, SERGEF, PTPRG, NELFA, CACHD1, EPN2, CELF4, TP53BP1, TTBK2, PTPRT, RAPGEFL1, MGAT5B, PPFIA2, RAI1, NME7, GDAP1, SATB2, ADGRB2, RNF175, TAFA1, BSCL2, FSTL4, PITPNM2, CACNA2D1, GALNT9, ABLIM1, MYO6, LGI4, SOBP, PDE4D, PXYLP1, SAMD4A, FMN2, TTC28, ANKRD36B, TRMT11, PRKCA, SPATA6, RANBP17, CACNG2, SLC35D4, CDH12, STXBP5L, NMD3, RHBDL3, NGEF, ATP6V0A1, KCNJ6, INTU, BTBD8, SV2B, KIF3A, CDON, KCTD8, CHD5, APP, CATSPER2, PKP4, PLEKHA6, SPOCK3, CDH13, TMOD2, L2HGDH, SULT1A1, STS, STOX2, CLSTN2, BMERB1, PTPRS, SYT16, ZNF385B, GLIS3, KLHL29, PLPPR4, KHDRBS3, ADCY2, NMNAT3, BAIAP2, GRIN2A, KCNC2, CPT1C, PPP1R9A, CEP70, RIMS1, OLFM2, CDK14, PLD3, PACSIN1, EPB41L3, CFAP46, DNAAF4, TACC2, LINC02798, ARHGAP39, MSH2, IGSF11, KCND3, SLC8A1, NFIX, FGF14
Column: 401_2024_2719_MOESM2_ESM.xlsx-Supplementary_table_5-Unnamed_38

Paper: PMC10973076 (part 3 of 6)
